Gene lists read by software from the paper's tables and supplementary files (Rummagene). Names were converted to human gene symbols, whatever the organism studied; row order is not kept.

Genes (7): KMT2C, ZFHX3, NCOR2, TP53, NOTCH1, RET, APC
Column: fendo-13-884428.nxml--Other_variants
Caption: were included. The average age ( ± SD) was 45.6 ± 11.8 years (range, 2**3**)  LNM in PTC patients with combined mutations in BRAF V600E and other genesIDH1AXIN1TSC2TERTTSHRSPOPCCDC6/RETDICER1PTEN

Genes (8): AXIN1, TERT, PTEN, SPOP, DICER1, IDH1, TSC2, TSHR
Column: fendo-13-884428.nxml--Other_variants_1
Caption: were included. The average age ( ± SD) was 45.6 ± 11.8 years (range, 2**3**)  LNM in PTC patients with combined mutations in BRAF V600E and other genesIDH1AXIN1TSC2TERTTSHRSPOPCCDC6/RETDICER1PTEN

Paper: PMC9243356
